Paper: PMC7236197
Gene lists read by software from the paper's tables and supplementary files (Rummagene). Names were converted to human gene symbols, whatever the organism studied; row order is not kept.

Column: 12935_2020_Article_1262.nxml--Gene_symbol
Caption: literatures. In total, 30 such prognostic genes were validated in OSskcm (listed in Table **2**)  Performance of previously published protein prognostic biomarker candidates in OSskcmReferencesKLK7MITFKIF20ACTHRC1TFAP2AATF2NCOA3BCL2BIRC5MCAMPLATNOS2CDKN1BBCL6FXYD5DDIT3MCATCTNNB1AKT1RUNX3BBC3MMP2SPP1TNCCCNA2RGS1SPARCCXCR4RBM3EPAS1
Genes (30): AKT1, ATF2, BBC3, BCL2, BCL6, BIRC5, CCNA2, CDKN1B, CTHRC1, CTNNB1, CXCR4, DDIT3, EPAS1, FXYD5, KIF20A, KLK7, MCAM, MCAT, MITF, MMP2, NCOA3, NOS2, PLAT, RBM3, RGS1, RUNX3, SPARC, SPP1, TFAP2A, TNC
